Source: Rummagene, which extracts columns of genes from supplementary tables. Genes are given as human symbols even where the study used another organism, and not in the table's order.

Genes (5): GPX3, GAPDH, SOD2, GPX1, SOD1
Column: medscimonit-26-e924372.nxml--Gene_name
Caption: 2−ΔΔCt method. Primers were designed using Primer 6.0 software. Primers used are shown in **Table 1**  Real time PCR primersSOD1SOD2GPX1GPX3AMPKFOXO3aGAPDH

Paper: PMC7336833
